Paper: PMC12602698
Gene lists read by software from the paper's tables and supplementary files (Rummagene). Names were converted to human gene symbols, whatever the organism studied; row order is not kept.

Column: 41598_2025_22984_MOESM1_ESM.docx-1-Gene
Genes (5): ACSL4, FTH1, GPX4, NFE2L2, SLC7A11
